Source: Rummagene, which extracts columns of genes from supplementary tables. Genes are given as human symbols even where the study used another organism, and not in the table's order.

Genes (13): GLI2, HESX1, LHX3, LHX4, NR5A1, OTX1, OTX2, PITX2, POU1F1, PROP1, SOX2, SOX3, TBX19
Column: v1.xml-Table_1-Gene

Paper: PMC2909473
